Paper: PMC9986671 (part 31 of 57)
Source: Rummagene, which extracts columns of genes from supplementary tables. Genes are given as human symbols even where the study used another organism, and not in the table's order.

Column: 41598_2023_30892_MOESM3_ESM.xlsx-GSE44770-Unnamed_383
Caption: infection (Fig. 1a and Supplementary 1). Pathway Analysis of upregulated genes showed AGE-RAGE and p5**3**  Supplementary Information 3
Genes (23): CNOT7 DOCK8 EIF2B3 FBXW11 GABRA2 HIRA HOMER1 MAML2 MAPKAP1 PEX13 PEX6 PHC3 PHLDA1 PLCB4 PLXNA2 RBM14 RPL41 SGF29 SINHCAF SLC41A3 SOD1 TBC1D5 ZFP36

Column: 41598_2023_30892_MOESM3_ESM.xlsx-GSE44770-Unnamed_384
Caption: infection (Fig. 1a and Supplementary 1). Pathway Analysis of upregulated genes showed AGE-RAGE and p5**3**  Supplementary Information 3
Genes (23): DVL2 FANCM FMNL2 GABRA1 GNPTG HSDL2 HSPB8 IRF2 NAPA NUP50 P4HA2 PHLDA3 PRDM14 RTN4 SERPINE1 SETD1B SH3BGRL SLC30A5 SLCO2B1 ST14 TCP1 USP14 VEGFA

Column: 41598_2023_30892_MOESM3_ESM.xlsx-GSE44770-Unnamed_385
Caption: infection (Fig. 1a and Supplementary 1). Pathway Analysis of upregulated genes showed AGE-RAGE and p5**3**  Supplementary Information 3
Genes (23): ANKRD10 CARTPT EXOSC8 FARP1 FUT8 FZD2 GAS2 GJC1 IRF2 LDB2 NDUFS4 NFATC2 OSBPL3 PCNA PDCL3 PLXNB3 RIGI SMC5 TCN2 TLE4 TNIP1 TUBB1 USP15

Column: 41598_2023_30892_MOESM3_ESM.xlsx-GSE44770-Unnamed_386
Caption: infection (Fig. 1a and Supplementary 1). Pathway Analysis of upregulated genes showed AGE-RAGE and p5**3**  Supplementary Information 3
Genes (22): ADI1 CDKN2C CHD2 CIAO2B FBP1 GRK5 H2AZ1 HNRNPL JUND LDHB MACROD1 MAP4K3 OSBPL2 PDCL RUNDC3A SCD SLC43A2 SLC4A4 SRGAP3 TLE3 USP10 ZDHHC9

Column: 41598_2023_30892_MOESM3_ESM.xlsx-GSE44770-Unnamed_387
Caption: infection (Fig. 1a and Supplementary 1). Pathway Analysis of upregulated genes showed AGE-RAGE and p5**3**  Supplementary Information 3
Genes (23): ADGRL3 CD9 DPY19L4 EXOC5 FOSL1 GABRA5 GIPC1 GJA1 MAP3K14 MAP3K3 MORC2 NDUFS2 PARN PITPNC1 PLXNC1 POU3F2 RDX RIC8B SKIL SLC4A11 SPATS1 STX18 USP7

Column: 41598_2023_30892_MOESM3_ESM.xlsx-GSE44770-Unnamed_388
Caption: infection (Fig. 1a and Supplementary 1). Pathway Analysis of upregulated genes showed AGE-RAGE and p5**3**  Supplementary Information 3
Genes (23): ANKRD44 ASNS BCL9L CDKN2A CHPT1 DDX21 FLRT3 GART GNAI3 GRIP2 GRM4 H2AX HMGN2 IRF5 KLHL7 LRFN4 MEX3A MVK NFATC3 PNPLA8 PPT1 RNF187 ZMIZ1

Column: 41598_2023_30892_MOESM3_ESM.xlsx-GSE44770-Unnamed_389
Caption: infection (Fig. 1a and Supplementary 1). Pathway Analysis of upregulated genes showed AGE-RAGE and p5**3**  Supplementary Information 3
Genes (23): ADI1 BCL2L1 COL27A1 CYP1B1 DAB1 DERL2 DHDDS DNAH8 GABRA4 KRAS NEDD4 OTUB1 RASGEF1B RPS6 SHROOM3 SLC3A2 SNAI1 TESMIN TIMM9 TRIP4 UBE2F VPS11 YIPF4

Column: 41598_2023_30892_MOESM3_ESM.xlsx-GSE44770-Unnamed_390
Caption: infection (Fig. 1a and Supplementary 1). Pathway Analysis of upregulated genes showed AGE-RAGE and p5**3**  Supplementary Information 3
Genes (23): BCL2 C1GALT1 CAPG CD180 CDK5RAP2 DAPL1 FGD6 HBP1 IL10RA LTB4R2 MAT2A MTHFR MYO18B NDUFAB1 PHF12 RALB REEP3 SERPINH1 SLC26A5 SNAI1 TBC1D9 VIM ZNF91

Column: 41598_2023_30892_MOESM3_ESM.xlsx-GSE44770-Unnamed_391
Caption: infection (Fig. 1a and Supplementary 1). Pathway Analysis of upregulated genes showed AGE-RAGE and p5**3**  Supplementary Information 3
Genes (23): ATP13A3 BCL2A1 DAPK1 DOK5 ECEL1 ETV1 EXOSC7 FAM120C GTF2IRD1 HMGA1 LAMA3 MMS19 PA2G4 PEDS1-UBE2V1 PLCG2 PLEKHA3 PLEKHM2 RPS2 TPM1 TRIP10 WDR1 ZFP64 ZNF318

Column: 41598_2023_30892_MOESM3_ESM.xlsx-GSE44770-Unnamed_392
Caption: infection (Fig. 1a and Supplementary 1). Pathway Analysis of upregulated genes showed AGE-RAGE and p5**3**  Supplementary Information 3
Genes (22): ADAM12 ATG2B CLK3 DUSP10 DYNLT2 ERF ITPA MBNL3 MITF NOS1 PCNP PKD1L1 PLEKHA8 RAB5A RNF182 SERPINF1 SLC19A3 SLC3A2 SQLE TAF1C TCEA1 TSLIG3A

Column: 41598_2023_30892_MOESM3_ESM.xlsx-GSE44770-Unnamed_393
Caption: infection (Fig. 1a and Supplementary 1). Pathway Analysis of upregulated genes showed AGE-RAGE and p5**3**  Supplementary Information 3
Genes (21): ARHGEF11 DENND1B EEF1A2 EFHD2 ESAM FRMD4A MNT NKX2-2 PHF20 PNPLA6 PPP2R3C PRKCD RAB11B RNF2 RNF4 RPL17 SLC6A7 SNCAIP SSH1 UTF1 ZNF771

Column: 41598_2023_30892_MOESM3_ESM.xlsx-GSE44770-Unnamed_394
Caption: infection (Fig. 1a and Supplementary 1). Pathway Analysis of upregulated genes showed AGE-RAGE and p5**3**  Supplementary Information 3
Genes (22): AGPAT4 ANKS6 BARD1 BNIP1 CCPG1 CLTC DHRS3 DIDO1 ETV5 FKBP3 GIPC1 HYDIN MIDN MYOCD OXCT1 PGRMC2 PHF2 PLEKHF2 PRPF39 SF3A1 SOX13 THOC2

Column: 41598_2023_30892_MOESM3_ESM.xlsx-GSE44770-Unnamed_395
Caption: infection (Fig. 1a and Supplementary 1). Pathway Analysis of upregulated genes showed AGE-RAGE and p5**3**  Supplementary Information 3
Genes (22): ADAT1 CAMK1D CEMIP2 DIDO1 FKBP5 FZD2 GNAQ HES1 HIPK2 LOXL3 MTAP NFIL3 PDLIM5 POLD4 RAF1 SNAI1 TEX2 TFAP4 TNPO2 TRH WASHC4 WDR48

Column: 41598_2023_30892_MOESM3_ESM.xlsx-GSE44770-Unnamed_396
Caption: infection (Fig. 1a and Supplementary 1). Pathway Analysis of upregulated genes showed AGE-RAGE and p5**3**  Supplementary Information 3
Genes (22): BMPR2 CCN1 CDKN1C CHM CIB1 DHRS1 FZD5 GMEB2 GNAS GNG2 GPX1 ILF3 NOTCH2 PDE4D RCN1 RPP14 RTN2 SERTAD2 SLC8A3 TRDMT1 TTC3 WDR81

Column: 41598_2023_30892_MOESM3_ESM.xlsx-GSE44770-Unnamed_397
Caption: infection (Fig. 1a and Supplementary 1). Pathway Analysis of upregulated genes showed AGE-RAGE and p5**3**  Supplementary Information 3
Genes (21): ABCF2 AMD1 BCKDHB CAVIN2 CDKN1A EXOSC9 FKBP2 FZD7 GALNT10 GALNT6 GATM LMBRD2 MKRN3 NBR1 PHACTR3 PHF1 SH3TC1 TBC1D19 TM9SF2 TMEM186 TRPC3

Column: 41598_2023_30892_MOESM3_ESM.xlsx-GSE44770-Unnamed_398
Caption: infection (Fig. 1a and Supplementary 1). Pathway Analysis of upregulated genes showed AGE-RAGE and p5**3**  Supplementary Information 3
Genes (22): ASF1A CHCHD5 DARS2 DDAH1 ELOC EYA2 NFIA NIPSNAP1 NXPH2 PHACTR1 POLD1 PSTPIP2 RAB5B RARG RDX STT3B SYPL1 TM9SF1 TRIP12 WDR41 ZCWPW1 ZNF286A

Column: 41598_2023_30892_MOESM3_ESM.xlsx-GSE44770-Unnamed_399
Caption: infection (Fig. 1a and Supplementary 1). Pathway Analysis of upregulated genes showed AGE-RAGE and p5**3**  Supplementary Information 3
Genes (22): ANXA6 CCK CSAD LSM14B MAD2L1 MBTPS1 MYH9 NFATC3 NFIB NOTCH1 PCNT PHF5A PI4K2A PLEKHG3 PTP4A2 RAB36 RGS9 RNPEP SEL1L SETD6 SHROOM3 TGS1

Column: 41598_2023_30892_MOESM3_ESM.xlsx-GSE44770-Unnamed_400
Caption: infection (Fig. 1a and Supplementary 1). Pathway Analysis of upregulated genes showed AGE-RAGE and p5**3**  Supplementary Information 3
Genes (22): ANKRD11 ATP13A1 ATP2B1 CACNA1A CCDC34 CCT4 CLCF1 CLTC DDX3X FZD8 IL6R LYST OTUD4 PPP2R5A PRR13 SINHCAF TIMM8B TNIK TRAF4 TRMT5 WDR5 ZNF367

Column: 41598_2023_30892_MOESM3_ESM.xlsx-GSE44770-Unnamed_401
Caption: infection (Fig. 1a and Supplementary 1). Pathway Analysis of upregulated genes showed AGE-RAGE and p5**3**  Supplementary Information 3
Genes (22): ADM AK3 ARFGEF3 ASGR1 AXIN2 CACNA1D CFAP70 CHD9 CSF1 CTDSP1 DNAJC6 DPAGT1 EDC3 ERG HLF HSPE1 MAP3K3 PHYH PHYHIPL RBM38 TNPO1 ZC3H10

Column: 41598_2023_30892_MOESM3_ESM.xlsx-GSE44770-Unnamed_402
Caption: infection (Fig. 1a and Supplementary 1). Pathway Analysis of upregulated genes showed AGE-RAGE and p5**3**  Supplementary Information 3
Genes (22): ACVR2B ARID1B CACNA1E CHST11 COPZ1 GALNT4 H2BC17 HS3ST1 KLC1 LBR LFNG LMO4 MCM3 MIDN NOTCH2 NPM1 PLPP3 PLXND1 PRR3 SLC6A7 SMG6 TUBB6

Column: 41598_2023_30892_MOESM3_ESM.xlsx-GSE44770-Unnamed_403
Caption: infection (Fig. 1a and Supplementary 1). Pathway Analysis of upregulated genes showed AGE-RAGE and p5**3**  Supplementary Information 3
Genes (22): ABHD10 ACVR2A ADAMTSL4 CCDC50 CEBPB CHURC1 DDX42 ETV6 FGF2 GTF2E2 HMGCR MCEE MCHR1 NOTCH1 PLPP1 PRDX1 SOD1 SPPL2A SPRYD3 TAF6L TMOD3 XKR9

Column: 41598_2023_30892_MOESM3_ESM.xlsx-GSE44770-Unnamed_404
Caption: infection (Fig. 1a and Supplementary 1). Pathway Analysis of upregulated genes showed AGE-RAGE and p5**3**  Supplementary Information 3
Genes (22): ARID5A CACNA1H CEP63 CFL2 FECH FGF5 GALR1 GAP43 HDAC4 ILKAP PLEKHA1 PRDM1 PSIP1 RAB6A SNAI1 TAF13 THBS2 TK2 TRIM7 WARS2 WBP2 WEE1

Column: 41598_2023_30892_MOESM3_ESM.xlsx-GSE44770-Unnamed_405
Caption: infection (Fig. 1a and Supplementary 1). Pathway Analysis of upregulated genes showed AGE-RAGE and p5**3**  Supplementary Information 3
Genes (22): ABHD2 CCNB2 CEP70 COMT CSRP1 DLL1 DNAJB2 ERCC1 EXOC1 FGF8 GGPS1 JARID2 LAMP2 MX2 NUBPL RNF32 SBK1 SETBP1 TNFAIP3 TTC7A WDTC1 XKR4

Column: 41598_2023_30892_MOESM3_ESM.xlsx-GSE44770-Unnamed_406
Caption: infection (Fig. 1a and Supplementary 1). Pathway Analysis of upregulated genes showed AGE-RAGE and p5**3**  Supplementary Information 3
Genes (22): AK2 AURKA CDKN1C DNAJC3 EHBP1L1 FGF9 FZR1 GRN HELB MCL1 NUF2 NUFIP2 PALLD PAPOLA POLE2 RSPH3 SNTG1 ST3GAL4 TEAD2 TOMM70 TRIAP1 TTC1

Column: 41598_2023_30892_MOESM3_ESM.xlsx-GSE44770-Unnamed_407
Caption: infection (Fig. 1a and Supplementary 1). Pathway Analysis of upregulated genes showed AGE-RAGE and p5**3**  Supplementary Information 3
Genes (22): ANXA7 BAX CEBPD CHI3L1 CTDP1 DNAJC1 GPD1L HMOX1 LAMC1 MESP1 MRE11 NBN NPHP3 OSBPL8 PDLIM1 PNKD RAB20 RHOBTB3 SALL3 TATDN2 TBC1D24 TEAD3

Column: 41598_2023_30892_MOESM3_ESM.xlsx-GSE44770-Unnamed_408
Caption: infection (Fig. 1a and Supplementary 1). Pathway Analysis of upregulated genes showed AGE-RAGE and p5**3**  Supplementary Information 3
Genes (22): ACIN1 CCND2 CHD3 ITPR1 NXPH1 P2RY2 PEX12 PXK RIOK2 RMND5B SHANK2 SLC37A2 SLC39A8 SNRPN TEC TFDP2 TIMM9 TRIO TTL WDR37 WDR47 ZNF148

Column: 41598_2023_30892_MOESM3_ESM.xlsx-GSE44770-Unnamed_409
Caption: infection (Fig. 1a and Supplementary 1). Pathway Analysis of upregulated genes showed AGE-RAGE and p5**3**  Supplementary Information 3
Genes (22): APTX B4GALT4 CHD2 CYC1 EXOC7 GNA13 HDAC9 JARID2 MAML2 MORC3 NDRG3 NOS1AP PHF21A PLXNC1 RANGRF RARG RSBN1L ST3GAL1 TNIP1 TPM3 TRAPPC1 USO1

Column: 41598_2023_30892_MOESM3_ESM.xlsx-GSE44770-Unnamed_410
Caption: infection (Fig. 1a and Supplementary 1). Pathway Analysis of upregulated genes showed AGE-RAGE and p5**3**  Supplementary Information 3
Genes (22): ABCE1 ADARB2 AFF4 COX10 CREB5 DNAJB8 FANCM HMGN3 HYCC1 LMO4 MAML1 MCM6 NCAM1 NDUFB10 NRSN1 RAB20 ST3GAL2 TMEM169 TMUB2 UBR5 VRK1 ZNF367

Column: 41598_2023_30892_MOESM3_ESM.xlsx-GSE44770-Unnamed_411
Caption: infection (Fig. 1a and Supplementary 1). Pathway Analysis of upregulated genes showed AGE-RAGE and p5**3**  Supplementary Information 3
Genes (22): ALDH9A1 ASCC2 CLEC10A DNAJB6 FDFT1 GET3 KLHL15 LRIG3 NCOR2 NRXN3 OSBPL3 PCDHAC2 PER1 PGD PHTF1 PLXNA2 PUS1 RBMX RPL7 SYT4 TEAD2 TRIM8

Column: 41598_2023_30892_MOESM3_ESM.xlsx-GSE44770-Unnamed_412
Caption: infection (Fig. 1a and Supplementary 1). Pathway Analysis of upregulated genes showed AGE-RAGE and p5**3**  Supplementary Information 3
Genes (22): ABL1 BTF3L4 CDK9 CEBPB CFLAR CREB3L1 HS1BP3 KLHL7 MAT2B PCDHAC1 PPP1R9B RAN RBBP7 RNF41 RPL8 SASH1 SLC30A5 STARD13 TCF19 TFAP2C TUBB2B UBL3

Column: 41598_2023_30892_MOESM3_ESM.xlsx-GSE44770-Unnamed_413
Caption: infection (Fig. 1a and Supplementary 1). Pathway Analysis of upregulated genes showed AGE-RAGE and p5**3**  Supplementary Information 3
Genes (22): APOOL CACNG3 CASK CEBPD CSRP1 DDX18 DENND2C HNRNPA2B1 HTRA2 KLF2 LYL1 MAPK4 MORF4L1 P4HA1 PLS1 RNF170 RPL19 SSBP4 SYT3 TUBB2A UACA WDR89

Column: 41598_2023_30892_MOESM3_ESM.xlsx-GSE44770-Unnamed_414
Caption: infection (Fig. 1a and Supplementary 1). Pathway Analysis of upregulated genes showed AGE-RAGE and p5**3**  Supplementary Information 3
Genes (19): ACOT7 ANXA2 CCDC69 COL27A1 EYA1 FZD7 GRM4 ILF3 LZTR1 PNPLA3 RAB6B RPL6 SLC1A4 SLC30A1 SPIN1 TFAP2D THBS1 WASF3 YTHDF1

Column: 41598_2023_30892_MOESM3_ESM.xlsx-GSE44770-Unnamed_415
Caption: infection (Fig. 1a and Supplementary 1). Pathway Analysis of upregulated genes showed AGE-RAGE and p5**3**  Supplementary Information 3
Genes (21): ANXA5 DAPK1 EI24 EIF4G2 EMB FZD6 GALNT1 GLS GRK5 KIDINS220 KLF6 OTUD4 PDIA6 PLXNA4 PTHLH SPAG9 SYT1 TEX9 TPM1 UBE2Q1 WDR26

Column: 41598_2023_30892_MOESM3_ESM.xlsx-GSE44770-Unnamed_416
Caption: infection (Fig. 1a and Supplementary 1). Pathway Analysis of upregulated genes showed AGE-RAGE and p5**3**  Supplementary Information 3
Genes (21): ADD1 AP1M1 AP3S1 BCL7C ELK4 IRF2BP2 ITPK1 MAN2A1 OSCAR OTUD5 PCDHGC4 PHF12 POLR3B PRKCE PTPN13 RNF187 SGMS1 SNRPE VASH2 VPS4A WDR19

Column: 41598_2023_30892_MOESM3_ESM.xlsx-GSE44770-Unnamed_417
Caption: infection (Fig. 1a and Supplementary 1). Pathway Analysis of upregulated genes showed AGE-RAGE and p5**3**  Supplementary Information 3
Genes (20): CASKIN2 CEBPG CNOT10 DIO3 EN2 ERH FNDC3B GATAD1 JARID2 KLF2 KLF9 PCMT1 PRDX6 PRPF4 RNF11 RNMT RPS6KC1 SPRY4 SRP19 WASHC5

Column: 41598_2023_30892_MOESM3_ESM.xlsx-GSE44770-Unnamed_418
Caption: infection (Fig. 1a and Supplementary 1). Pathway Analysis of upregulated genes showed AGE-RAGE and p5**3**  Supplementary Information 3
Genes (21): ADAM17 ARFRP1 ARID3B ARMC9 ASXL1 CIC CRTC2 FRMD4B INHBB MNDA MYO18A NRIP1 NSL1 NUB1 PAWR RAB4A SLC6A5 SNRPB TRMT1 UBC ZC3H4

Column: 41598_2023_30892_MOESM3_ESM.xlsx-GSE44770-Unnamed_419
Caption: infection (Fig. 1a and Supplementary 1). Pathway Analysis of upregulated genes showed AGE-RAGE and p5**3**  Supplementary Information 3
Genes (21): ADPGK CTH DENND2C DHRSX DNAJB2 GTF2H1 LRRFIP2 MIDN OSBPL6 PAH PAX6 PI16 POLG2 PRKCA RAB31 RAB5B REPS2 SYT7 TBC1D15 TFG ZIC5

Column: 41598_2023_30892_MOESM3_ESM.xlsx-GSE44770-Unnamed_420
Caption: infection (Fig. 1a and Supplementary 1). Pathway Analysis of upregulated genes showed AGE-RAGE and p5**3**  Supplementary Information 3
Genes (21): ANKRD11 BCOR CCDC12 DDX59 GABRG3 GIPC2 GNAO1 LRIG3 LSP1 LTB4R2 MRPL58 NFS1 POLR3E PRDM4 REST SERPINB5 SPECC1 TBL1XR1 TIGD2 WDR90 WWP2

Column: 41598_2023_30892_MOESM3_ESM.xlsx-GSE44770-Unnamed_421
Caption: infection (Fig. 1a and Supplementary 1). Pathway Analysis of upregulated genes showed AGE-RAGE and p5**3**  Supplementary Information 3
Genes (21): AHI1 AK2 AP1S2 ARHGEF12 HECTD2 KLF9 NMNAT3 PCGF1 PRPF3 SASH1 SCD SCRN1 SLCO2A1 SMAD4 SSPN SYTL2 TCF15 TMEM177 TNK2 TNRC6B ZFAND5

Column: 41598_2023_30892_MOESM3_ESM.xlsx-GSE44770-Unnamed_422
Caption: infection (Fig. 1a and Supplementary 1). Pathway Analysis of upregulated genes showed AGE-RAGE and p5**3**  Supplementary Information 3
Genes (21): APOC1 ARMC1 BACE2 CELSR3 CKB DAB2 EED HBP1 ILKAP ISCA2 ITPK1 LRPPRC LUC7L PGR PHB1 POLR2B PPP2R2B PROC RELL1 UBE2B USP24

Column: 41598_2023_30892_MOESM3_ESM.xlsx-GSE44770-Unnamed_423
Caption: infection (Fig. 1a and Supplementary 1). Pathway Analysis of upregulated genes showed AGE-RAGE and p5**3**  Supplementary Information 3
Genes (21): ABCA10 ARHGEF18 CBX4 CCND3 DAB1 FGF14 GPX4 GTF2H5 INSM1 MMS19 PAX6 RPL38 SLC35B4 TAF8 TCF7L1 TOX TTC21B TUBB2B VPS54 WDFY2 ZNF346

Column: 41598_2023_30892_MOESM3_ESM.xlsx-GSE44770-Unnamed_424
Caption: infection (Fig. 1a and Supplementary 1). Pathway Analysis of upregulated genes showed AGE-RAGE and p5**3**  Supplementary Information 3
Genes (21): CADPS CD200R1 CDK6 CMAS CNTN3 CSK DARS2 DNMT3A ESD FDX2 HMGA1 KIF5C LDLR PAM PARD3 PLCB3 RPL37 RTN4R SPRY2 TNRC6B ZCCHC8

Column: 41598_2023_30892_MOESM3_ESM.xlsx-GSE44770-Unnamed_425
Caption: infection (Fig. 1a and Supplementary 1). Pathway Analysis of upregulated genes showed AGE-RAGE and p5**3**  Supplementary Information 3
Genes (21): AEBP1 ATP6V1A CLPP DDX50 ESRRA FMR1 GALK2 GAS1 IFITM1 JUNB KHSRP KLHL22 LGI2 P4HA2 PAIP1 PHF3 POLR2H TUBB2A VIM ZFP91 ZMYND8

Column: 41598_2023_30892_MOESM3_ESM.xlsx-GSE44770-Unnamed_426
Caption: infection (Fig. 1a and Supplementary 1). Pathway Analysis of upregulated genes showed AGE-RAGE and p5**3**  Supplementary Information 3
Genes (21): ADSS2 BCL2 CDKN2D COPS3 DDX3Y DSTN EDF1 ENPP5 HDAC11 IER2 IFITM2 ITPKA KIFC3 MAP1B MBTPS2 MMP9 PDE4DIP PLXNA2 PSMD14 PYGB RNF19B

Column: 41598_2023_30892_MOESM3_ESM.xlsx-GSE44770-Unnamed_427
Caption: infection (Fig. 1a and Supplementary 1). Pathway Analysis of upregulated genes showed AGE-RAGE and p5**3**  Supplementary Information 3
Genes (20): BAHCC1 CDK5RAP2 CDKN1A CNOT3 DYRK3 HBEGF HS3ST2 HS6ST1 IPO7 KLHDC7A MAML3 PJA2 PSMD13 PTP4A2 RNF187 RPL10 STOX1 TBCC TPPP YTHDF2

Column: 41598_2023_30892_MOESM3_ESM.xlsx-GSE44770-Unnamed_428
Caption: infection (Fig. 1a and Supplementary 1). Pathway Analysis of upregulated genes showed AGE-RAGE and p5**3**  Supplementary Information 3
Genes (20): BTF3L4 BTG1 CCT6B CD2 DNAJC7 ETV6 IL10RB LBH MLXIP NAGLU NUP214 PIR PRKD1 RAB6B RGS9 RNMT TIAL1 TTC22 UBE2A ZNF593

Column: 41598_2023_30892_MOESM3_ESM.xlsx-GSE44770-Unnamed_429
Caption: infection (Fig. 1a and Supplementary 1). Pathway Analysis of upregulated genes showed AGE-RAGE and p5**3**  Supplementary Information 3
Genes (20): ARHGAP18 CFL2 CLTC CPXM2 CTDSP2 FMNL3 HOXD10 OPA1 PLXNA4 RCN3 RD3 RPL23 SGMS1 SLC30A9 SLC35A3 SOX2 SSH2 TPP2 WDR18 ZNF609

Column: 41598_2023_30892_MOESM3_ESM.xlsx-GSE44770-Unnamed_430
Caption: infection (Fig. 1a and Supplementary 1). Pathway Analysis of upregulated genes showed AGE-RAGE and p5**3**  Supplementary Information 3
Genes (20): ADK CFL1 CHEK2 CREB3 CTBP1 CYP24A1 DIDO1 DRD5 FBXL17 FRAT2 GTPBP4 HOXD13 MANBAL PCGF3 PCID2 RPS15A RTP1 SFT2D2 TLK1 TOR1AIP1

Column: 41598_2023_30892_MOESM3_ESM.xlsx-GSE44770-Unnamed_431
Caption: infection (Fig. 1a and Supplementary 1). Pathway Analysis of upregulated genes showed AGE-RAGE and p5**3**  Supplementary Information 3
Genes (20): ADO ARMC5 ATG9B BRD9 CHD6 FBXL14 GRAMD2B ISG20 MCM7 MOCOS NEDD4L PDE10A RPS19 RPS6KA2 SLC39A8 SSX2IP TBC1D1 TMEM132D TNPO1 ZFP36L1

Column: 41598_2023_30892_MOESM3_ESM.xlsx-GSE44770-Unnamed_432
Caption: infection (Fig. 1a and Supplementary 1). Pathway Analysis of upregulated genes showed AGE-RAGE and p5**3**  Supplementary Information 3
Genes (20): ARHGEF10L ASGR1 CLPP DHRS3 DPP8 IFT20 LBR LPIN1 MCM9 NFAT5 PRDM14 RAB10 RCN2 RPS2 SLC26A11 SSU72 SYNPO TM9SF3 TMEM132E TNS3

Column: 41598_2023_30892_MOESM3_ESM.xlsx-GSE44770-Unnamed_433
Caption: infection (Fig. 1a and Supplementary 1). Pathway Analysis of upregulated genes showed AGE-RAGE and p5**3**  Supplementary Information 3
Genes (18): BCL10 CAPRIN1 CEBPB CLSPN DNAJB12 GLI2 HIPK3 LDB2 LZTS2 NAV3 OSBPL6 PDK1 PHACTR4 PSAT1 SF3B1 SOX5 SYNE2 TARS2

Column: 41598_2023_30892_MOESM3_ESM.xlsx-GSE44770-Unnamed_434
Caption: infection (Fig. 1a and Supplementary 1). Pathway Analysis of upregulated genes showed AGE-RAGE and p5**3**  Supplementary Information 3
Genes (19): AFF1 ASXL2 ATP6V0E1 BPTF CPT1A DEDD EI24 ELF4 FGF18 HMGN2 LMTK2 MRC2 PLEKHG3 PRKD2 REEP1 RPL19 SAMSN1 TMEM94 TRO

Column: 41598_2023_30892_MOESM3_ESM.xlsx-GSE44770-Unnamed_435
Caption: infection (Fig. 1a and Supplementary 1). Pathway Analysis of upregulated genes showed AGE-RAGE and p5**3**  Supplementary Information 3
Genes (18): ACOX1 ARRDC3 CFAP52 COG6 CSNK1A1 DEGS1 FAM149A GPHN GPX1 GYG1 HIPK2 LRFN2 SART3 SRFBP1 TPT1 UBE2F UBE4A WBP4

Column: 41598_2023_30892_MOESM3_ESM.xlsx-GSE44770-Unnamed_436
Caption: infection (Fig. 1a and Supplementary 1). Pathway Analysis of upregulated genes showed AGE-RAGE and p5**3**  Supplementary Information 3
Genes (19): ANKRD13A CALB1 CDKN2C DNAJB1 DNMT3A IL1R1 IVNS1ABP LRFN5 MCF2 MTUS1 NFIC NUP50 PRDX5 RPL28 SDHC SIN3A TCF3 UBL3 VEZT

Column: 41598_2023_30892_MOESM3_ESM.xlsx-GSE44770-Unnamed_437
Caption: infection (Fig. 1a and Supplementary 1). Pathway Analysis of upregulated genes showed AGE-RAGE and p5**3**  Supplementary Information 3
Genes (19): ADAMTSL4 CIAO2B CSNK1A1 DAB1 GRM4 NFKBIE NUCB2 OVOL2 PANK2 POLR2A PRR13 RFC5 RIC8B RUNDC3A SLC35C1 SORD SUPT16H TTC9B YARS1

Column: 41598_2023_30892_MOESM3_ESM.xlsx-GSE44770-Unnamed_438
Caption: infection (Fig. 1a and Supplementary 1). Pathway Analysis of upregulated genes showed AGE-RAGE and p5**3**  Supplementary Information 3
Genes (19): ACSL6 AGK ANKRD13B ARC CA3 CDC42SE1 CHI3L2 CHST11 EEF1A1 HECTD3 LHX2 LSM14A PANK3 RFC3 RSPO2 SPECC1 SULF2 USP2 VSTM2L

Column: 41598_2023_30892_MOESM3_ESM.xlsx-GSE44770-Unnamed_439
Caption: infection (Fig. 1a and Supplementary 1). Pathway Analysis of upregulated genes showed AGE-RAGE and p5**3**  Supplementary Information 3
Genes (19): BCL2 CD109 CDADC1 CFP CIAO2A DYRK1A FDPS GALR1 GCN1 LDAF1 LRPPRC PANK1 RAB3A RUNX1 TFDP2 UBE2Q1 ZCCHC2 ZNF365 ZNF91

Column: 41598_2023_30892_MOESM3_ESM.xlsx-GSE44770-Unnamed_440
Caption: infection (Fig. 1a and Supplementary 1). Pathway Analysis of upregulated genes showed AGE-RAGE and p5**3**  Supplementary Information 3
Genes (19): ANKRD13D BRMS1 CEP68 CUEDC1 DNAJB9 FAM89A HLA-E KCNAB3 LHX6 NFIB PICALM POU2F1 RASGEF1C RREB1 SAMSN1 SULF2 THOC6 TRAF4 ZW10

Column: 41598_2023_30892_MOESM3_ESM.xlsx-GSE44770-Unnamed_441
Caption: infection (Fig. 1a and Supplementary 1). Pathway Analysis of upregulated genes showed AGE-RAGE and p5**3**  Supplementary Information 3
Genes (19): ANXA1 ARMCX3 CBLB CBX4 DGKE DNAJB11 DNAJC6 GALK1 GDAP1L1 HIPK2 IRF9 NIF3L1 NKX2-2 POLR2L PPP4C PROS1 SLC26A4 TFDP1 XRN2

Column: 41598_2023_30892_MOESM3_ESM.xlsx-GSE44770-Unnamed_442
Caption: infection (Fig. 1a and Supplementary 1). Pathway Analysis of upregulated genes showed AGE-RAGE and p5**3**  Supplementary Information 3
Genes (19): BARD1 BMPR1A CA4 CNIH3 DAD1 DNAH2 DNAJC7 GTF2B PAWR PHF12 PLAA RAB3D RIC8B RRAGD SPAG9 TIAL1 TOM1L2 TOR2A ZFPM2

Column: 41598_2023_30892_MOESM3_ESM.xlsx-GSE44770-Unnamed_443
Caption: infection (Fig. 1a and Supplementary 1). Pathway Analysis of upregulated genes showed AGE-RAGE and p5**3**  Supplementary Information 3
Genes (19): AFAP1L2 ALDH7A1 ANKRD37 CA8 CDC14B COL14A1 GEMIN6 ILF3 NOS1AP PLCG2 RALB RP2 RPS6KA3 SERPINB9 SLC35A1 TM7SF3 TRPV2 USP31 VDAC1

Column: 41598_2023_30892_MOESM3_ESM.xlsx-GSE44770-Unnamed_444
Caption: infection (Fig. 1a and Supplementary 1). Pathway Analysis of upregulated genes showed AGE-RAGE and p5**3**  Supplementary Information 3
Genes (19): CCN1 CLU CSTF3 DAGLB DCAF1 DGKA FGF5 FRAT1 INTU MAST3 NCKAP1L POLR1E RAB31 STARD13 SULT4A1 TBC1D23 TBCC TERF2 TXNRD1

Column: 41598_2023_30892_MOESM3_ESM.xlsx-GSE44770-Unnamed_445
Caption: infection (Fig. 1a and Supplementary 1). Pathway Analysis of upregulated genes showed AGE-RAGE and p5**3**  Supplementary Information 3
Genes (19): ADAMTS5 CYSLTR1 DDX23 FBXL15 FRAT2 FZD8 GALNT9 H3C1 IGSF3 PLPP5 PPP1CC PRKCSH RAB3D SLC24A1 SNRPA1 TJAP1 TMEM174 UBE2V1 ZNF318

Column: 41598_2023_30892_MOESM3_ESM.xlsx-GSE44770-Unnamed_446
Caption: infection (Fig. 1a and Supplementary 1). Pathway Analysis of upregulated genes showed AGE-RAGE and p5**3**  Supplementary Information 3
Genes (19): CYP27B1 H3C10 IPO8 MCM6 NFATC1 PARN PNRC2 PPIA PYCARD RPL36AL RPL41 SALL3 TCTA TDRD3 THBD TMEM179 TNFAIP1 WBP2 YWHAH

Column: 41598_2023_30892_MOESM3_ESM.xlsx-GSE44770-Unnamed_447
Caption: infection (Fig. 1a and Supplementary 1). Pathway Analysis of upregulated genes showed AGE-RAGE and p5**3**  Supplementary Information 3
Genes (19): ADAMTS2 ARHGEF11 CDC7 CSTF2T DAG1 FCGRT INPP5D IVD PPP1R9B RNF34 SALL4 SMAD7 SNRPA TP53BP1 TPCN1 TULP2 VCP ZFP36 ZNF384

Column: 41598_2023_30892_MOESM3_ESM.xlsx-GSE44770-Unnamed_448
Caption: infection (Fig. 1a and Supplementary 1). Pathway Analysis of upregulated genes showed AGE-RAGE and p5**3**  Supplementary Information 3
Genes (18): ABLIM1 ASXL1 ATP6V0A2 ELL2 FKBP5 GAS1 GLRX3 H3C3 LBH NSD3 PAN3 PDK3 SALL1 SLC26A11 SLC3A2 SPRED1 TSG101 TSSC4

Column: 41598_2023_30892_MOESM3_ESM.xlsx-GSE44770-Unnamed_449
Caption: infection (Fig. 1a and Supplementary 1). Pathway Analysis of upregulated genes showed AGE-RAGE and p5**3**  Supplementary Information 3
Genes (19): ADAMTS3 CDR2 DDX56 DNAJB6 EEF2K EXOC6 FIS1 GP5 KCMF1 KLF7 KLHL15 LUZP1 NASP NT5C2 PLEKHJ1 SLC26A2 TUBB3 WDR55 YOD1

Column: 41598_2023_30892_MOESM3_ESM.xlsx-GSE44770-Unnamed_450
Caption: infection (Fig. 1a and Supplementary 1). Pathway Analysis of upregulated genes showed AGE-RAGE and p5**3**  Supplementary Information 3
Genes (19): ADAMTS1 ATG16L1 BCKDHB CFL1 CUL3 EHD1 H3C6 MAGI1 MARCKS PDE2A RSBN1L SAMHD1 SEL1L SENP5 SLC16A14 TKT TMEM131L TULP3 USP8

Column: 41598_2023_30892_MOESM3_ESM.xlsx-GSE44770-Unnamed_451
Caption: infection (Fig. 1a and Supplementary 1). Pathway Analysis of upregulated genes showed AGE-RAGE and p5**3**  Supplementary Information 3
Genes (19): ADD3 ARHGEF18 CCDC90B COL27A1 DNAJB8 EMILIN3 FES LAGE3 LZTS2 P2RX5 PARVB RABGAP1L SLC6A5 SLC6A6 STXBP1 TOR1AIP2 TPD52 UBE2Q1 VPS26C

Column: 41598_2023_30892_MOESM3_ESM.xlsx-GSE44770-Unnamed_452
Caption: infection (Fig. 1a and Supplementary 1). Pathway Analysis of upregulated genes showed AGE-RAGE and p5**3**  Supplementary Information 3
Genes (19): ACSS1 ANKRD13A CAND1 DTNA EHD4 EMILIN2 FIBP GADD45G GCNT1 GNB2 KLC4 KLF6 KLHL12 NAV2 NRBP1 PGGHG SEC11A SIX5 TP53BP2

Column: 41598_2023_30892_MOESM3_ESM.xlsx-GSE44770-Unnamed_453
Caption: infection (Fig. 1a and Supplementary 1). Pathway Analysis of upregulated genes showed AGE-RAGE and p5**3**  Supplementary Information 3
Genes (18): ACTA1 ADCK1 ADCY1 CYP1A1 DNAJA2 DVL2 GADD45B GTF2I MKS1 MTA1 NUP160 NUP62 PRKG2 RPH3AL SELENOT STXBP5 THOC6 TLE3

Column: 41598_2023_30892_MOESM3_ESM.xlsx-GSE44770-Unnamed_454
Caption: infection (Fig. 1a and Supplementary 1). Pathway Analysis of upregulated genes showed AGE-RAGE and p5**3**  Supplementary Information 3
Genes (19): ADAMTS8 ADCY8 ANGPT1 ANKRD10 ARHGEF11 CPEB2 KRR1 MORF4L1 PARP12 PPIL4 RAB40C SAE1 SNAI2 SNRPN TBC1D2 TIMM50 TMCC2 TPD52 TRPM7

Column: 41598_2023_30892_MOESM3_ESM.xlsx-GSE44770-Unnamed_455
Caption: infection (Fig. 1a and Supplementary 1). Pathway Analysis of upregulated genes showed AGE-RAGE and p5**3**  Supplementary Information 3
Genes (19): ADAMTS7 CEP152 CLEC2D FAM43A FARSB FGD3 H4C4 IGFBP5 NKX6-2 ODF2L PYGO2 RERE RHBDF1 SEMA4B SERPINI1 SH3TC1 TBC1D7 UVRAG ZWINT

Column: 41598_2023_30892_MOESM3_ESM.xlsx-GSE44770-Unnamed_456
Caption: infection (Fig. 1a and Supplementary 1). Pathway Analysis of upregulated genes showed AGE-RAGE and p5**3**  Supplementary Information 3
Genes (18): ABCC4 ACVRL1 ADRM1 CD164 CFLAR CRY2 DENND1C GADD45G GNG7 ILF3 PLEKHG3 RALGDS RNASEH1 RPS15A RPS8 TNFAIP8 TPT1 XKR5

Column: 41598_2023_30892_MOESM3_ESM.xlsx-GSE44770-Unnamed_457
Caption: infection (Fig. 1a and Supplementary 1). Pathway Analysis of upregulated genes showed AGE-RAGE and p5**3**  Supplementary Information 3
Genes (19): ANKRD44 ATOH8 ATP6V1B2 CHN2 COL18A1 KLF1 MKKS MND1 OGFR OSBPL8 RPS26 RPS5 SHARPIN TRPC5 USP34 VASP VEZT WDR47 ZNF319

Column: 41598_2023_30892_MOESM3_ESM.xlsx-GSE44770-Unnamed_458
Caption: infection (Fig. 1a and Supplementary 1). Pathway Analysis of upregulated genes showed AGE-RAGE and p5**3**  Supplementary Information 3
Genes (19): ARHGEF12 BTG1 CLIC4 CUL4A ILK INA KLF2 MKNK2 NPHP1 NSD1 PANK2 SMG6 STAG1 THOC1 TNK2 TRPC6 USP3 VAT1 ZNF318

Column: 41598_2023_30892_MOESM3_ESM.xlsx-GSE44770-Unnamed_459
Caption: infection (Fig. 1a and Supplementary 1). Pathway Analysis of upregulated genes showed AGE-RAGE and p5**3**  Supplementary Information 3
Genes (19): AGA ARPC1B BNIP2 CACNB1 CAMTA1 DDX20 H2AZ1 H4C11 HS6ST1 KLF9 OSBPL2 PHIP SLC35E3 SLC35F3 THOC1 TNRC6C TRIAP1 TRIM7 TRPC4

Column: 41598_2023_30892_MOESM3_ESM.xlsx-GSE44770-Unnamed_460
Caption: infection (Fig. 1a and Supplementary 1). Pathway Analysis of upregulated genes showed AGE-RAGE and p5**3**  Supplementary Information 3
Genes (19): BCOR BTBD7 CAMTA2 CHD3 CLTA CRIPTO CRMP1 CSRP2 FRMD4B HIC2 KLF5 MTA2 NIPSNAP2 PAIP1 PDPK1 RPL18A SNRPE TRAM2 TRPC1

Column: 41598_2023_30892_MOESM3_ESM.xlsx-GSE44770-Unnamed_461
Caption: infection (Fig. 1a and Supplementary 1). Pathway Analysis of upregulated genes showed AGE-RAGE and p5**3**  Supplementary Information 3
Genes (17): AIFM1 ARID1B C1QL4 CDKN2B CHD2 CNOT4 EPM2AIP1 FARS2 MAT2B NDUFV1 NODAL PCLAF PYGO2 RPL36AL RRM1 STAMBP TNRC6B

Column: 41598_2023_30892_MOESM3_ESM.xlsx-GSE44770-Unnamed_462
Caption: infection (Fig. 1a and Supplementary 1). Pathway Analysis of upregulated genes showed AGE-RAGE and p5**3**  Supplementary Information 3
Genes (19): ADCK2 AFF4 ARMCX1 C1QL3 CDK7 CITED2 DAG1 FAM8A1 HINT1 IFITM3 KLF9 MAD1L1 MGMT PTHLH RABEP1 SOD2 TBC1D15 TRIM2 TRIM8

Column: 41598_2023_30892_MOESM3_ESM.xlsx-GSE44770-Unnamed_463
Caption: infection (Fig. 1a and Supplementary 1). Pathway Analysis of upregulated genes showed AGE-RAGE and p5**3**  Supplementary Information 3
Genes (18): AGL AP3S2 AUH BCOR C1QL1 CABIN1 CHAC1 CSNK1G2 FDPS MAFG NWD1 RABEP2 RRP12 RSF1 SLCO2A1 TOP2B USF2 ZMYND8

Column: 41598_2023_30892_MOESM3_ESM.xlsx-GSE44770-Unnamed_464
Caption: infection (Fig. 1a and Supplementary 1). Pathway Analysis of upregulated genes showed AGE-RAGE and p5**3**  Supplementary Information 3
Genes (19): AHCTF1 AP3S1 ASB10 CSNK1G1 FKBP2 HDAC11 LANCL3 MAD1L1 POLR3K RPS10 RSPH1 SH3PXD2A SPRED2 SULF1 TPP2 UBE2H VGF ZC3H10 ZCCHC14

Column: 41598_2023_30892_MOESM3_ESM.xlsx-GSE44770-Unnamed_465
Caption: infection (Fig. 1a and Supplementary 1). Pathway Analysis of upregulated genes showed AGE-RAGE and p5**3**  Supplementary Information 3
Genes (19): ADAT2 ADGRD1 ARL6IP6 CASP7 CEBPA CYP24A1 EXOC7 GNG4 GOLGA4 NNT NOTCH1 NOTCH4 RNF181 TBC1D5 TIPE1 TPT1 TUT4 UBE2I ZNF791
